Gene lists read by software from the paper's tables and supplementary files (Rummagene). Names were converted to human gene symbols, whatever the organism studied; row order is not kept.

Genes (9): TNF, CXCL9, TBX2, PRF1, GZMA, CD8A, GZMB, IFNG, CXCL10
Column: mmc1.docx-1-Immune_active_genes

Genes (5): TIGIT, CD274, CTLA4, HAVCR2, LAG3
Column: mmc1.docx-1-Immune_checkpoints

Genes (16): CD1C, IL4, CD38, CD79A, SDC1, CD40, HLA-DRA, IL21, CXCR4, CD79B, TNFRSF17, IL10, FCRL3, PRDM1, IRF4, STAT1
Column: mmc1.docx-1-B_cell_markers

Genes (9): IFNG, CD79B, IGLL1, JCHAIN, IDO1, FCRL5, BTLA, CD79A, MZB1
Column: mmc1.docx-1-TIB_related_genes

Paper: PMC11129014
